Source: Rummagene, which extracts columns of genes from supplementary tables. Genes are given as human symbols even where the study used another organism, and not in the table's order.

Genes (61): ANXA1, BCL10, BCL7B, BRCA1, BRME1, C5AR2, CAPN2, CCNO, CENPE, CENPF, CPB2, CRTAM, CXCL5, DLG1, EHMT2, FAP, FCER1G, FEN1, FGD4, GPR39, H2AX, IFNA13, IL1A, INCENP, IRAK1, IRF7, KIF11, KIF20B, KIF23, KLRC3, KRT32, LRP8, MAPKBP1, MCM7, MKI67, MTBP, NFKBID, NIBAN2, PIAS4, PIK3AP1, PLA2G5, POLG2, PYCARD, RAC2, RAET1E, RGCC, SLAMF8, SPATA2, STIL, TACC3, TBX2, TDRD12, TGFB2, TICAM1, TIMELESS, TOP2A, TOX, TPX2, TREX1, TTLL12, XRCC2
Column: NIHMS2045162-supplement-Supplementary_Table_4.xls-GO_MEMKSHV_KSKSHV_long_term-Unnamed_58

Genes (59): ADGRE2, ANO1, BCL7A, BCR, BIRC3, BLM, C5AR1, CACTIN, CCDC69, CCND1, CCND3, CENPF, CLPB, CPB2, CSF1, CXCL5, CYLD, DBF4B, DNAJA1, EPHA4, FADD, FANCD2, GFER, GJC2, IL11, IL4I1, INCENP, IRF3, IRGM, KIF22, KIF4A, KLF4, MAD2L1, MCM4, MMP13, NFKBIA, NLRP3, NSMCE4A, NUSAP1, PLAUR, PLK4, PML, PPP1R10, PSG5, PSMC3IP, SGO2, SMC2, STING1, SYT11, TIMELESS, TLR1, TLR3, TRIM21, TRIP13, TTK, TYRO3, VAMP8, XRCC2, ZMYND8
Column: NIHMS2045162-supplement-Supplementary_Table_4.xls-GO_MEMKSHV_KSKSHV_long_term-Unnamed_59

Genes (57): AP5S1, ATAD5, BCL10, BRCA1, BRCA2, CADM1, CAV1, CCND1, CD34, CDT1, CENPF, CENPX, CYP26B1, DPF1, DTX3L, EME2, FANCA, FBXO5, GCSAM, GGN, IKBKB, IL13RA2, IL4R, IRAK4, IRF7, IRGM, KIF15, KIFC1, KLF4, MAD2L1, MCM2, METTL3, MMP13, MYH11, NFKBIB, NLRP3, NSMCE4A, PAK1, PLA2G5, PNKP, PPARG, PQBP1, PYCARD, RAB3A, RARG, RBM47, RFWD3, RIPK3, RMI2, RNASEH2A, SAMHD1, SLAMF8, STING1, TBC1D8, TLR3, TNFSF9, TSPAN32
Column: NIHMS2045162-supplement-Supplementary_Table_4.xls-GO_MEMKSHV_KSKSHV_long_term-Unnamed_60

Genes (57): AGT, AKAP8, ANXA1, BLM, BRCA1, C5AR1, C8G, CAPN2, CCND3, CCNE2, CD68, CDC25B, CENPF, CLCF1, CLPB, CYP1B1, DBF4B, DMAP1, DUSP1, DUSP3, ERRFI1, EZH2, FANCA, FUS, GCSAM, GINS3, GPR68, GPS2, INO80, IRF1, IRF3, IRF9, ITGAL, KIF11, KIF4A, MCM7, MGME1, NFKBIB, NLRC5, NPAS4, PAK1, PLSCR1, PRIM2, PSPC1, PYCARD, RAC2, RACGAP1, RBM14, SMARCD1, TBC1D25, TLR1, TLR3, TOM1L2, TOP6BL, TREX1, TUBG1, ZNF675
Column: NIHMS2045162-supplement-Supplementary_Table_4.xls-GO_MEMKSHV_KSKSHV_long_term-Unnamed_62

Genes (54): AGT, AHI1, APOA1, BCL10, BRCA2, BRME1, CAV1, CCND1, CDC25C, CDK2, CDK9, COL4A3, CRLF3, CYP26B1, F2RL2, FANCD2, FBXO5, FUS, HHEX, HYAL2, IFI35, IFI44, INCENP, INO80, IRF1, KIF23, KIF4B, LRRC4C, MAVS, MND1, MRNIP, MYD88, PARP9, PENK, PIK3AP1, PML, POLE, PRAP1, PYCARD, RGS4, RHOG, SACK1D, SAMHD1, SIRT7, SLC39A8, SMC2, SMG5, STING1, TICAM1, TICRR, TLR3, TLR6, TRIM5, VNN1
Column: NIHMS2045162-supplement-Supplementary_Table_4.xls-GO_MEMKSHV_KSKSHV_long_term-Unnamed_63

Genes (53): AKAP8, ARRB2, BRCA2, C5AR2, CCNE2, CD74, CENPE, COL4A3, CSF1, CYP26B1, DCHS2, DDX11, DLG1, DUSP3, FCHO1, GRAMD1B, IFI35, IRF1, IRF3, IRF7, KIF15, KNTC1, MAP1S, MCM4, MKI67, MRNIP, MYD88, NFKBIA, NLRP3, NPLOC4, NR2F2, NRP1, PAF1, PAX8, PDE3A, PDPN, PENK, PIM2, PLSCR1, POLG, PSMD14, PYCARD, RBM14, RGCC, SCRIB, SGO2, SPHK1, STIL, STN1, TACC3, TTLL12, VGF, ZWILCH
Column: NIHMS2045162-supplement-Supplementary_Table_4.xls-GO_MEMKSHV_KSKSHV_long_term-Unnamed_64

Genes (50): BCL10, BCL2L1, BLM, C2CD2L, C9, CCL5, CD68, CD80, CDC25C, CDH3, CENPF, CHEK1, DSN1, DUSP1, EHMT2, ENDOG, EZH2, GJC2, IFI35, IFNA13, ILRUN, INCENP, LY96, MYBL2, MYO7A, NFKBID, NLRP3, NSD2, PARP14, PDPN, PIK3AP1, PSMC3IP, PSMD14, RAG1, RBL1, RBM14, RGS7, RRS1, RTEL1, SPATA2, STN1, TARBP2, TGFB1, TGFBI, TLR6, TNFSF11, TREX1, TRIP13, VEGFC, ZFP36
Column: NIHMS2045162-supplement-Supplementary_Table_4.xls-GO_MEMKSHV_KSKSHV_long_term-Unnamed_65

Genes (47): ARRB2, BCR, CCNE1, CD80, CDC25B, CDC7, CDK2, CENPX, CGAS, CHEK1, CLPB, CRTAM, CXCR6, DSG2, DTX3L, ECT2, FBXO5, FRZB, FURIN, GINS3, GIT1, HROB, IRAK4, IRF3, KIF23, MATN1, MCM2, NFKBIA, NPLOC4, ORAI1, PAGR1, PARP9, PIM2, PSMC3IP, PTGES, RAD51, RAD54B, RBM14, RGCC, SFPQ, SHB, SHFL, TGFBI, TICAM1, TMEM229B, TOX, TRAPPC12
Column: NIHMS2045162-supplement-Supplementary_Table_4.xls-GO_MEMKSHV_KSKSHV_long_term-Unnamed_66

Genes (46): ADGRE2, AKAP8, ATAD5, BMAL1, CCNE2, CCR10, CDH23, CENPX, CGAS, COL8A2, CTC1, CTSS, CYLD, DBF4, DDX11, DUSP1, EPHA2, FANCD2, FEN1, H1-0, IRF3, IRF7, KRT9, LPAR1, LY96, MATN1, MMP8, PALB2, PARP9, PRAP1, PTGER4, RASAL3, RMI2, SFPQ, SIRT7, SLC27A4, STIL, SYT11, TDP1, TICRR, TLR6, TRAIP, TRIM21, TRIM5, TUBG1, UIMC1
Column: NIHMS2045162-supplement-Supplementary_Table_4.xls-GO_MEMKSHV_KSKSHV_long_term-Unnamed_67

Genes (48): ADGRG6, ANXA1, BRCA1, C5AR1, CCN2, CDC25C, CDC7, CENPE, CLPB, COL8A2, DLG1, DPF1, DTX3L, EZH2, FANCD2, FCHO1, GMNN, HECW2, ID1, IKBKE, INCENP, IRAK1, IRAK4, KCNJ8, LSM10, MCM7, MYD88, NSD2, NUDT16L1, PALB2, PCDHA11, PPP1R10, PPP1R35, PRAP1, PTPRN, RACGAP1, SLAMF8, SPHK1, STING1, TBC1D10B, TGFB1, TICAM1, TNFSF11, TNFSF13B, TNFSF9, TUBGCP2, TYRO3, UBQLN4
Column: NIHMS2045162-supplement-Supplementary_Table_4.xls-GO_MEMKSHV_KSKSHV_long_term-Unnamed_68

Genes (49): ABR, ANXA1, APEX2, ATAD5, AURKAIP1, BCL7B, CACTIN, CARD11, CASP3, CCN2, CD80, CDK2, CENPE, CIZ1, CRTAM, CTSS, CYLD, DUSP1, FAM20C, GATA2, GCSAM, GIT1, GJC2, GSDMA, HMCN1, IRF1, KIF22, LPAR1, MMP8, MND1, MYD88, NECTIN4, NLRC5, PDXP, PML, PSMC3IP, RACGAP1, RAD54B, RGS17, RIPK3, ROBO2, SOX15, TACR1, TIMELESS, TLR4, TPX2, TRIM21, TRIM8, UBQLN4
Column: NIHMS2045162-supplement-Supplementary_Table_4.xls-GO_MEMKSHV_KSKSHV_long_term-Unnamed_69

Genes (45): ANXA1, BCL7B, CCND3, CCNO, CENPX, CGAS, CSK, DBF4B, DSN1, DTX3L, EHMT2, HMCN1, IFI6, IL1A, IRAK1, IRF1, IRF3, IRF7, LGALS9, LRWD1, LY96, MAD2L1, MAP1S, MMP3, NLRC5, NUSAP1, PARP9, PDCD1LG2, PIN1, PLA2G5, PLEK, PML, PNKP, PQBP1, PRAP1, PTGER1, PTPRN2, RAD51AP1, RAD54B, STN1, TGFB2, TICAM1, TICRR, TRIM5, TYRO3
Column: NIHMS2045162-supplement-Supplementary_Table_4.xls-GO_MEMKSHV_KSKSHV_long_term-Unnamed_70

Genes (44): CACTIN, CARD11, CDK2, CENPE, CLPB, CTSK, DUSP1, FANCD2, GFER, GIPC1, GPR75, GPS2, GREM1, H2AX, IKBKE, IL17RA, KCNJ8, KIF23, KIFC1, KLF4, KPNA2, LSM10, MAD2L1, MCM2, MND1, MYD88, P2RY6, PENK, PLCL2, PNKP, RFC5, SAMHD1, SEMA3F, SIRT6, SLFN11, TBC1D3C, TGFB2, TLR4, TRIM26, TRIP13, TYRO3, UIMC1, VAMP8, VNN1
Column: NIHMS2045162-supplement-Supplementary_Table_4.xls-GO_MEMKSHV_KSKSHV_long_term-Unnamed_71

Genes (42): BCR, BRCA1, CASP3, CCND1, CSK, DDX11, DLG1, DPF1, DUSP3, ECT2, EXOSC4, EZH2, FBXL15, FCHO1, GREM1, IRF7, KCTD13, KLRC3, KNSTRN, LRP8, LUM, MAPK3, MCM7, NRP1, PAK1, PDGFRL, POLR3A, PQBP1, PSPC1, RACGAP1, RAD54L, RDH13, RECQL, RFC2, SPHK1, SPRY1, TGFB1, TNFSF13B, TRIM5, TRIP13, ZFP36, ZWILCH
Column: NIHMS2045162-supplement-Supplementary_Table_4.xls-GO_MEMKSHV_KSKSHV_long_term-Unnamed_72

Genes (45): AKAP8, ANXA1, BCL10, BCL7A, BMAL1, CACTIN, CD80, CDKN3, COL4A4, DONSON, DPF1, DUSP1, EGFR, EGR1, EME2, EZH2, FADD, GATA2, GJC2, GPS2, IL1A, IRAK1, KAT2B, LGALS9, LUM, MTBP, MYD88, NLRC5, PAF1, PAK1, PDCD1LG2, PDE4B, PLCL2, PLSCR1, POLR3H, PRAP1, RAD51AP1, S1PR3, SCRIB, SIRT6, TAFA3, TARBP2, TIMELESS, TPBG, TRIM21
Column: NIHMS2045162-supplement-Supplementary_Table_4.xls-GO_MEMKSHV_KSKSHV_long_term-Unnamed_73

Genes (43): AURKAIP1, BCL7A, CAV1, CCND3, CGAS, CLPB, COL4A4, CTC1, DBF4B, ECM2, ENAM, EPHA4, EPOR, FANCM, GABBR1, GFER, HAUS8, IL17RA, IL7, KIF22, KNTC1, MAD2L1, MAVS, MND1, NFKBIA, NLRC5, NUBP1, OSR1, PAGR1, PAK1, PIK3AP1, POLN, PRAP1, PSPC1, RECQL, RGCC, SLC15A3, SLFN13, SMARCD1, SYTL4, TLR3, TRIP13, WRAP53
Column: NIHMS2045162-supplement-Supplementary_Table_4.xls-GO_MEMKSHV_KSKSHV_long_term-Unnamed_74

Genes (42): ANXA1, ARRB2, AURKAIP1, BCL10, BIRC3, BLM, CCND1, CCNF, CDK2, CENPE, CHAF1A, DGKH, DPF1, ECM2, EPGN, FADD, FEN1, HTRA2, KIF11, KLRC3, MAVS, NCAPD3, NHEJ1, NPLOC4, NR5A2, PLSCR1, PPARGC1B, PYCARD, RAD54L, RASAL3, RBPJ, SAMHD1, SIRT6, SMARCD1, SYT11, TAP2, TLR6, TRIM5, UIMC1, UPF1, VAMP8, VTN
Column: NIHMS2045162-supplement-Supplementary_Table_4.xls-GO_MEMKSHV_KSKSHV_long_term-Unnamed_75

Genes (41): BIRC3, CAMK2A, CAV1, CDC25B, CKS2, COL11A1, CYLD, CYP2E1, DCLRE1B, DUSP1, ENDOG, EZH2, FOXC2, FUS, GPSM2, KIF4B, LY96, MAPK3, MTBP, MYD88, PARP14, PIK3AP1, PIN1, PLSCR1, POLRMT, PPP1R10, PPP1R35, PYCARD, RNF167, SLAMF8, SMC2, TAFA3, TARBP2, TICAM1, TLR4, TNFSF13B, TOP1, TPX2, TRIM21, VTN, XRCC1
Column: NIHMS2045162-supplement-Supplementary_Table_4.xls-GO_MEMKSHV_KSKSHV_long_term-Unnamed_76

Genes (38): ANAPC7, ANXA1, ARRB2, BCL10, BRCA1, BRCA2, C1GALT1, CACTIN, COL11A1, CYLD, DTX3L, EME2, ERCC5, GATA2, GNAT3, HECW2, KCNJ8, KIF15, KIF20B, LIMK1, MAD2L1, MILR1, NFKBIA, NLRP2, NPLOC4, NUSAP1, PRAP1, RBM47, RFC3, SIRT7, SLC15A3, SOX15, SSTR1, SULF2, TLR4, UBASH3B, WRAP53, ZWILCH
Column: NIHMS2045162-supplement-Supplementary_Table_4.xls-GO_MEMKSHV_KSKSHV_long_term-Unnamed_77

Genes (36): AGRP, ANXA1, ATAD3A, BCL7B, CCND3, CDK2, CENPE, CENPS, COL12A1, DUSP3, GNG2, HYAL2, IRAK4, KIFC1, KLRC3, KNSTRN, LGALS9, LRP8, LY96, MAP2K7, MAPK7, MYBL2, NFKBIA, NHEJ1, PLSCR1, RGCC, RRS1, STIL, STN1, SULF2, TIMELESS, TLR6, TYRO3, VGF, WAS, WWTR1
Column: NIHMS2045162-supplement-Supplementary_Table_4.xls-GO_MEMKSHV_KSKSHV_long_term-Unnamed_78

Genes (39): AKAP8, BCR, BIRC3, BLM, CARD11, CASP9, CCND1, COL12A1, COL4A1, COXFA4L3, CTSS, EGFR, EME2, ERCC5, IFI27, IL1A, IL7, INCENP, IRAK4, LIMK1, MAD2L1, MRAP2, NABP2, PAX6, PML, PNKP, RFWD3, STMN1, TACR1, TGFB1, TICAM1, TLR1, TLR4, TLR6, TPX2, TRIP13, TYRO3, XRCC1, ZWILCH
Column: NIHMS2045162-supplement-Supplementary_Table_4.xls-GO_MEMKSHV_KSKSHV_long_term-Unnamed_79

Genes (40): ADAMTS10, ATAD5, BCL7A, BLK, CDC25B, CDC34, CKS2, COL4A1, CSK, CTSS, DAGLA, DYNC1LI1, FAM20A, GIPC1, HSF1, IRAK4, IRF3, KAT2B, KIF4B, KLF2, KLRC3, MBLAC1, MGLL, NUSAP1, PML, RAD51, RBM47, RECQL, RFC5, SHB, SKA3, SPHK2, TAFA3, TICAM1, TLR3, TNFRSF25, TUBG1, VAMP8, WAS, ZBTB17
Column: NIHMS2045162-supplement-Supplementary_Table_4.xls-GO_MEMKSHV_KSKSHV_long_term-Unnamed_80

Genes (33): ADAMTS10, ANKLE1, BRCA2, CDC26, CTSS, CYLD, DDX11, DPF1, EDNRA, FAM111A, FANCM, GIT1, H1-0, INCENP, IRAK1, IRF3, KIFC1, MGME1, MTBP, PDCD1LG2, PDE12, PLCL2, POSTN, PPP1R10, PYCARD, RGCC, S1PR3, SAMHD1, SIRT7, SMARCD1, TICRR, TOM1L2, XRCC1
Column: NIHMS2045162-supplement-Supplementary_Table_4.xls-GO_MEMKSHV_KSKSHV_long_term-Unnamed_81

Genes (39): ANKLE1, ATAD5, BLK, BLM, BRIP1, BTN2A1, CDK2, CDK9, EGR1, EPHA2, FANCM, GFER, IFI35, IL7, IRF7, KCTD13, KIF11, LGALS9, LSM10, MAPK7, MEPCE, NDNF, PAF1, PAK1, PIK3AP1, PLA2G5, POSTN, PPP2R5B, PQBP1, SGO2, STIL, SYT11, TFPT, TGFB1, TRIP13, WIZ, WNT9A, ZNF219, ZWILCH
Column: NIHMS2045162-supplement-Supplementary_Table_4.xls-GO_MEMKSHV_KSKSHV_long_term-Unnamed_82

Genes (37): ABCC9, BRIP1, BTN3A2, CARM1, CDC25B, CRLF3, DLG1, DSN1, FANCA, HAS3, HDAC1, HYAL2, INCENP, INO80C, IRAK1, IRF3, KIF11, MAD2L1, MAVS, METTL3, MRGPRF, NABP2, NDNF, NSD2, NUBP1, POLG, RAD51, RARG, RBM14, RRS1, SLAMF8, SMC2, SYT11, TARBP2, TLR1, TYRO3, ZWILCH
Column: NIHMS2045162-supplement-Supplementary_Table_4.xls-GO_MEMKSHV_KSKSHV_long_term-Unnamed_83

Genes (35): ADGRL2, ANAPC2, ARRB2, BTN2A1, CACTIN, CASP3, CEP152, CLPB, CRTAM, DLG1, ENDOG, EPGN, FADD, FANCM, GJC2, HAS3, INO80, KIF15, KIF23, KNTC1, LGALS9, MTBP, NABP2, OLFML2B, PAGR1, PAK1, PLSCR1, RAD51B, SHB, SLAMF8, SMC2, STIL, TGFB1, TLR3, TNFSF11
Column: NIHMS2045162-supplement-Supplementary_Table_4.xls-GO_MEMKSHV_KSKSHV_long_term-Unnamed_84

Genes (35): ARRB2, ATAD5, BCAR3, BRCA1, CAV1, CRISPLD2, DGKZ, DNAJA3, DPT, EME2, GMNN, IL17RA, KIF15, KIF22, KPNA2, LIG4, LY96, MAVS, MBLAC1, MMP8, MYBL2, MYD88, NFKBID, PIK3AP1, PLS1, PLSCR1, POLR3E, PYCARD, RFFL, SMARCB1, TACR1, TFPT, TICRR, TTLL12, UIMC1
Column: NIHMS2045162-supplement-Supplementary_Table_4.xls-GO_MEMKSHV_KSKSHV_long_term-Unnamed_87

Genes (35): ARRB1, ARRB2, BCL7B, CASP9, CIZ1, CRISPLD2, EGFR, EIF2B2, EME2, EZH2, GPS2, HOXA2, IFI35, IL17RC, INO80B, INO80C, IRF7, KRT19, LIMK1, LSM10, MAPK8IP1, MBD3, MEPCE, MMP25, MRGBP, MYBL2, NPLOC4, PDGFRA, PLSCR1, PSPC1, RGCC, SHB, TIMELESS, TRIM8, WDR18
Column: NIHMS2045162-supplement-Supplementary_Table_4.xls-GO_MEMKSHV_KSKSHV_long_term-Unnamed_88

Genes (35): BRCA1, CAV1, CDC25B, CKS2, CLPB, CYREN, DLG1, DNA2, EHMT2, FADD, GBP3, GRWD1, IL1A, IRAK4, IRF3, LY96, MAPKBP1, MBLAC1, MMP25, NPLOC4, NPPA, PAGR1, PIK3AP1, PML, POLN, PPP1R10, PYCARD, RBM14, SFRP2, SPHK1, STIL, TICAM1, TINF2, TJP2, TNFSF11
Column: NIHMS2045162-supplement-Supplementary_Table_4.xls-GO_MEMKSHV_KSKSHV_long_term-Unnamed_89

Genes (33): ARRB2, ATAD5, BRCA1, BRCA2, CAV1, CRTAM, CTSS, EIF2B2, EME2, GJC2, GPR65, HECW2, HYAL2, LIG1, LRWD1, MAD2L1, MMP8, MRGBP, MYD88, NR2F2, NSMCE4A, PML, PPP1R10, SAFB2, SFRP2, SLFN11, TDRD7, TFEB, THEMIS, TRIM5, TUBG1, VAMP8, ZGRF1
Column: NIHMS2045162-supplement-Supplementary_Table_4.xls-GO_MEMKSHV_KSKSHV_long_term-Unnamed_90

Genes (30): BCL7B, BCR, BLK, CD34, CRLF3, CYREN, DBF4B, DDX56, FANCA, GIP, IL17RA, INCENP, IRAK4, KNSTRN, LIG4, MAPKBP1, MEPCE, MYD88, NPLOC4, POLR3A, RGCC, RRM1, SLFN11, SMARCA4, SPHK1, SPHK2, TAF6, TIMELESS, TRIM5, TUBG1
Column: NIHMS2045162-supplement-Supplementary_Table_4.xls-GO_MEMKSHV_KSKSHV_long_term-Unnamed_91

Genes (30): AKAP8, CDC25B, CTSS, DDX60L, DLG1, FMN2, GRK5, IL17RA, IL1A, INCENP, IRAK1, ITPKB, KAT2B, KNTC1, LIG4, LY96, MAFF, MYD88, NCAPH2, NFKBID, NRIP1, PAF1, PML, POLR3H, RFC1, RFC2, SGO2, THEMIS, TTL, UIMC1
Column: NIHMS2045162-supplement-Supplementary_Table_4.xls-GO_MEMKSHV_KSKSHV_long_term-Unnamed_92

Genes (27): BCL10, BCL7A, BRCA2, BTN2A1, CRTAM, DONSON, DSN1, GFER, HSPH1, HTR1F, HTRA2, IL1A, IRAK1, IRAK4, IRF3, KDM8, MAD2L1, NFKBIA, PPP4C, RBL1, SGO2, SIPA1L3, SLFN13, SPHK1, TOM1L2, ZNF175, ZPR1
Column: NIHMS2045162-supplement-Supplementary_Table_4.xls-GO_MEMKSHV_KSKSHV_long_term-Unnamed_93

Genes (25): BCL10, BCL7A, BCR, BTN3A2, CTSS, ENTREP1, EZH2, GPRC5A, IRF7, KIF23, MAPK3, MAVS, MYD88, PDXP, PIAS4, PNKP, PPP2R5B, RPTOR, SEC14L1, SMARCD1, SPHK2, TAFA3, TFPT, TUBG1, ZFP36
Column: NIHMS2045162-supplement-Supplementary_Table_4.xls-GO_MEMKSHV_KSKSHV_long_term-Unnamed_94

Genes (25): CACTIN, CDC14A, CLPB, CRLF3, DSN1, DUSP3, EDNRA, ETV4, INCENP, INO80B, INO80C, IRAK1, KIF4B, NFKBIA, NFKBID, PLSCR1, PPM1F, RHOU, RMI2, SIRT6, SLC17A5, SMARCD1, TRAIP, TTC4, XRCC2
Column: NIHMS2045162-supplement-Supplementary_Table_4.xls-GO_MEMKSHV_KSKSHV_long_term-Unnamed_95

Genes (24): ARMC5, BCL10, CDK2, CENPS, CYLD, FANCA, GATA2, GCSAM, GFER, GPR78, HECW2, IL1A, KCNJ8, KNTC1, MAPK3, MAPK8IP1, NFKBIA, NFKBIB, PAXX, PMF1, POLN, PQBP1, SGO2, SIRT7
Column: NIHMS2045162-supplement-Supplementary_Table_4.xls-GO_MEMKSHV_KSKSHV_long_term-Unnamed_96

Genes (22): CDK9, CXCR6, DGKZ, FIGNL1, HECW2, HYAL2, METTL3, NFKBIA, PAF1, PDXP, POLE, RBL1, SCRIB, TLR6, TNFSF11, TRIM13, TRIM5, TRIOBP, UPF1, XRCC2, ZBTB7A, ZWILCH
Column: NIHMS2045162-supplement-Supplementary_Table_4.xls-GO_MEMKSHV_KSKSHV_long_term-Unnamed_97

Genes (23): BCL7B, CCR10, CD68, DSN1, GPS2, HECW2, HLA-DRB5, IFI27, IL13RA2, KIF22, KIF23, LIG4, MAPK3, MMP8, MTBP, MYD88, NFKBIB, NSMCE4A, RBPJ, RRS1, TAF6, TICAM1, ZC3HAV1
Column: NIHMS2045162-supplement-Supplementary_Table_4.xls-GO_MEMKSHV_KSKSHV_long_term-Unnamed_98

Genes (21): ANXA1, AURKAIP1, BCL7B, BCR, CACTIN, DAXX, DUSP3, EGFR, FANCA, INO80B, KAT2B, MAD2L1, PIAS3, PML, POLR3G, PSPC1, RFWD3, RGS3, SPHK1, TLR6, VAMP8
Column: NIHMS2045162-supplement-Supplementary_Table_4.xls-GO_MEMKSHV_KSKSHV_long_term-Unnamed_99

Genes (22): ADGRE2, APOBEC3D, BCL10, BCL7B, CAV1, CDK17, CTC1, CYLD, DMAP1, EHMT2, ENDOG, FIGNL1, NRP1, OGG1, PAF1, PDE12, POLRMT, PQBP1, TICAM1, TOP6BL, UBASH3B, ZBTB7B
Column: NIHMS2045162-supplement-Supplementary_Table_4.xls-GO_MEMKSHV_KSKSHV_long_term-Unnamed_100

Genes (22): AKAP8, BCL10, BCL7A, C5AR1, CCND1, CD68, DHX15, EIF2B2, GPS2, IL1A, INO80, KIF23, MAD2L1, MBLAC1, NFKBIA, PIN1, PLA2G5, PQBP1, RFC3, SMARCA4, SOX15, WRAP53
Column: NIHMS2045162-supplement-Supplementary_Table_4.xls-GO_MEMKSHV_KSKSHV_long_term-Unnamed_101

Genes (20): ABCC9, CENPS, DMAP1, ITPKB, KIF22, KNSTRN, MAD2L1, MIS18A, MRNIP, NPLOC4, PDE4D, PPP1R10, SMARCD1, SPHK1, TAFA3, TICAM1, TLR6, TTLL12, TYRO3, UFD1
Column: NIHMS2045162-supplement-Supplementary_Table_4.xls-GO_MEMKSHV_KSKSHV_long_term-Unnamed_102

Genes (21): AKAP8, BRME1, CDK2, CENPT, CYLD, DBF4, ESRRA, FADD, HSPH1, INO80, MEPCE, PSMD14, PSPC1, RELA, RFWD3, RGS9BP, TGFB1, THEMIS, TICAM1, TLR6, TOP6BL
Column: NIHMS2045162-supplement-Supplementary_Table_4.xls-GO_MEMKSHV_KSKSHV_long_term-Unnamed_103

Genes (19): ABCF3, AKAP8, BCL7A, BRCA1, CDC34, CHEK1, FADD, GMNN, INF2, MOV10, MRNIP, MYD88, PAK1, PDE3A, RGS16, SIRT7, TCF7, TGFB1, VAMP8
Column: NIHMS2045162-supplement-Supplementary_Table_4.xls-GO_MEMKSHV_KSKSHV_long_term-Unnamed_104

Genes (20): APOBEC3F, ARG2, AURKAIP1, BCL7A, C5AR2, CAV1, CIZ1, CYLD, DGAT2, DUSP3, FAM111A, IL1A, ILRUN, MAVS, PSMD14, SMARCD1, STAT6, TICAM1, TIMELESS, ZWILCH
Column: NIHMS2045162-supplement-Supplementary_Table_4.xls-GO_MEMKSHV_KSKSHV_long_term-Unnamed_105

Genes (19): CDK2, EHMT2, GIT1, IL1A, ILRUN, KIF22, MTBP, PLA2G5, PLSCR1, PML, POLR3E, POLR3K, PPP5C, PTGER1, SFPQ, SLFN11, SMARCD1, VAMP8, WIZ
Column: NIHMS2045162-supplement-Supplementary_Table_4.xls-GO_MEMKSHV_KSKSHV_long_term-Unnamed_106

Genes (19): BRME1, CARM1, CHEK1, CRLF3, EGFR, GSDMD, KIF4B, NPLOC4, PAK1, PALB2, PENK, PIK3AP1, PIN1, SCRIB, SMARCD1, TSPAN6, TYRO3, WAS, ZWILCH
Column: NIHMS2045162-supplement-Supplementary_Table_4.xls-GO_MEMKSHV_KSKSHV_long_term-Unnamed_107

Genes (19): ARRB2, CTC1, DNAJA1, EPGN, GBP3, HLA-DRB5, IL12RB1, KNTC1, MAD2L1, MAVS, MRAP, PDE3A, PLA2G5, PPP2R1A, SFPQ, SIRT7, TGFB1, UBQLN4, XRCC1
Column: NIHMS2045162-supplement-Supplementary_Table_4.xls-GO_MEMKSHV_KSKSHV_long_term-Unnamed_108

Genes (16): AURKAIP1, BCR, CARD11, CCNF, GBP2, IL13RA2, INO80, KNSTRN, LPAR1, LY96, MTBP, RBL1, RFC2, SLFN11, SMARCAL1, ZWILCH
Column: NIHMS2045162-supplement-Supplementary_Table_4.xls-GO_MEMKSHV_KSKSHV_long_term-Unnamed_109

Genes (17): AKAP8, CAMK2A, CHEK1, DDX56, EGFR, EHMT2, HSF1, HYAL2, KIF20B, MAPKBP1, NSD2, PALB2, PRELID1, RPTOR, RRS1, UBE2S, ZBTB7B
Column: NIHMS2045162-supplement-Supplementary_Table_4.xls-GO_MEMKSHV_KSKSHV_long_term-Unnamed_110

Genes (16): BCL10, CDC14A, CKS1B, DDX60L, EGFR, HOMER3, IRAK4, KIF4B, LY96, MEN1, PIN1, PRKCZ, SMARCAL1, TUBGCP2, TYRO3, UBQLN4
Column: NIHMS2045162-supplement-Supplementary_Table_4.xls-GO_MEMKSHV_KSKSHV_long_term-Unnamed_111

Genes (14): ANXA1, CSK, CTC1, CTSS, KCNJ8, MAD2L1, MAP2K7, MBLAC1, PLSCR1, SIRT7, TAFA3, TERF2, TGFB1, ZNF175
Column: NIHMS2045162-supplement-Supplementary_Table_4.xls-GO_MEMKSHV_KSKSHV_long_term-Unnamed_112

Genes (14): ANKLE1, ARG2, CASP3, CKS1B, DNAJA3, F2RL2, IRAK1, MEPCE, MTFP1, PLCL2, SEC14L1, TLR6, TRAPPC12, ZWILCH
Column: NIHMS2045162-supplement-Supplementary_Table_4.xls-GO_MEMKSHV_KSKSHV_long_term-Unnamed_113

Genes (13): BRCA1, CARD11, GNG14, IRAK1, KNSTRN, MBLAC1, PAK1, PRKD2, RRS1, SRPK1, TCF7, TTC4, WDR18
Column: NIHMS2045162-supplement-Supplementary_Table_4.xls-GO_MEMKSHV_KSKSHV_long_term-Unnamed_114

Genes (13): ARMC5, DDHD1, DNA2, DONSON, EPGN, FBXW5, MAVS, MC1R, NSD2, OCIAD2, PML, TICAM1, TOP1
Column: NIHMS2045162-supplement-Supplementary_Table_4.xls-GO_MEMKSHV_KSKSHV_long_term-Unnamed_115

Genes (12): AKAP8, BRCA1, CRLF3, GFER, LIG1, MTBP, NABP2, PLSCR1, PPP1R10, PRKCZ, VAMP8, YJU2B
Column: NIHMS2045162-supplement-Supplementary_Table_4.xls-GO_MEMKSHV_KSKSHV_long_term-Unnamed_116

Genes (12): CSK, KIF20B, KIF4B, KNTC1, MEPCE, NFRKB, PIK3AP1, SMARCD1, TAP2, TFPT, TRIM13, TTL
Column: NIHMS2045162-supplement-Supplementary_Table_4.xls-GO_MEMKSHV_KSKSHV_long_term-Unnamed_117

Genes (9): ARRB2, BRCA1, CCNE1, INO80C, JAK2, PLA2G5, PLSCR1, RRM1, SIRT7
Column: NIHMS2045162-supplement-Supplementary_Table_4.xls-GO_MEMKSHV_KSKSHV_long_term-Unnamed_118

Genes (8): IL13RA2, LY96, PML, RBL1, RFC1, SMARCB1, ZC3HAV1, ZWILCH
Column: NIHMS2045162-supplement-Supplementary_Table_4.xls-GO_MEMKSHV_KSKSHV_long_term-Unnamed_119

Genes (8): LIMK1, POLR3G, PRELID1, RPTOR, RRS1, TTL, UPF1, ZPR1
Column: NIHMS2045162-supplement-Supplementary_Table_4.xls-GO_MEMKSHV_KSKSHV_long_term-Unnamed_120

Genes (8): APOBEC3D, CCNA2, CDC14A, EPGN, IRAK4, MRGBP, TOM1L2, TYRO3
Column: NIHMS2045162-supplement-Supplementary_Table_4.xls-GO_MEMKSHV_KSKSHV_long_term-Unnamed_121

Genes (7): BAZ1A, CRLF3, CTSS, DHX15, MTBP, TADA3, TGFB1
Column: NIHMS2045162-supplement-Supplementary_Table_4.xls-GO_MEMKSHV_KSKSHV_long_term-Unnamed_122

Genes (6): ARG2, BLK, CYREN, KIF20B, SDCBP, UFD1
Column: NIHMS2045162-supplement-Supplementary_Table_4.xls-GO_MEMKSHV_KSKSHV_long_term-Unnamed_123

Genes (5): CARD11, FMN2, IRAK1, KNTC1, RELA
Column: NIHMS2045162-supplement-Supplementary_Table_4.xls-GO_MEMKSHV_KSKSHV_long_term-Unnamed_124

Genes (5): IVNS1ABP, NSD2, RBL1, TAF6L, TAP2
Column: NIHMS2045162-supplement-Supplementary_Table_4.xls-GO_MEMKSHV_KSKSHV_long_term-Unnamed_125

Genes (5): ABCF3, BTN2A1, PPP4C, PRKCZ, RPTOR
Column: NIHMS2045162-supplement-Supplementary_Table_4.xls-GO_MEMKSHV_KSKSHV_long_term-Unnamed_126

Genes (5): APOBEC3F, BTN3A2, CDC14A, CSK, PIAS4
Column: NIHMS2045162-supplement-Supplementary_Table_4.xls-GO_MEMKSHV_KSKSHV_long_term-Unnamed_127

Genes (5): CACTIN, INO80B, PLSCR1, POLR3K, TTLL12
Column: NIHMS2045162-supplement-Supplementary_Table_4.xls-GO_MEMKSHV_KSKSHV_long_term-Unnamed_128

Genes (48): ACE, ACER2, ACTG1, ACVRL1, AGAP3, AMOTL1, ARRB1, BBLN, CADM4, CHI3L2, CTDP1, CYFIP1, CYP19A1, FAM89B, FMNL3, GBP5, GRWD1, H3C4, HDAC5, HLA-DRA, HSD11B1, IFNA13, KCNMA1, KLRC2, KNL1, LBP, LEP, MAP1B, MAPK3, MMP13, MTX1, MYH11, NDC80, NES, NOTCH1, NUMA1, PSTPIP1, PTK2B, PTP4A3, RGN, RPTOR, RSAD2, SEMA6A, SLPI, SOX9, TGFB2, USP19, WNT5B
Column: NIHMS2045162-supplement-Supplementary_Table_2.xls-GO_MSC-MEMvsMSC-KSHVMEM_Short-core_enrichment

Genes (60): ACTG1, AKT1, AKT2, ANAPC2, ANKRD1, BRMS1, CD74, CHI3L1, CXCL2, CYP19A1, CYP7B1, DMD, DVL1, EMD, EP300, EPN2, ERCC2, FHOD1, FOXC2, GPX1, H3C12, HDAC5, HLA-DRA, HLA-DRB5, IFNA13, IL18R1, IL24, IL33, INHBA, ITGBL1, KLRC2, KRT9, KYNU, LBP, LEP, MAP1B, MED24, MICALL2, MMP3, NAIP, NHERF1, NPRL3, OAS1, OASL, OBSL1, PFDN6, PLOD3, PTK2B, PYCARD, RHOA, SEMA6A, SERPINB4, SLPI, SUPT6H, SYNM, TNFSF11, TNNC2, TREM1, TSC1, XBP1
Column: NIHMS2045162-supplement-Supplementary_Table_2.xls-GO_MSC-MEMvsMSC-KSHVMEM_Short-Unnamed_10

Genes (70): ABCC2, ACTG1, ACVRL1, ADAMTS12, ALDH1A1, ANXA2, ARHGEF10, BBLN, BRD2, CD74, CH25H, CHI3L1, CTNNA1, CXCL2, CXCL6, CXCL8, CYP19A1, CYP7B1, DMD, FHOD1, FN1, FOXC2, FOXD1, FPR2, FZD5, GBA2, GPX1, H1-4, H3C12, HAX1, HHEX, HLA-DPA1, HLA-DRA, IFNA13, IFNE, IL18R1, IL1R1, IL26, IL33, KLRC2, KMO, KRT17, LEP, LIPG, LY96, MAP1B, MAP2K3, MYEF2, NPHP4, OAS1, OASL, OBSL1, OLR1, P2RX4, PARD6A, PDK4, PTK2B, SERPINB4, SHANK2, SLC12A9, SLC8B1, SRF, STAT5A, TBC1D3G, TLL2, TNFSF11, TREM1, VCL, WDR1, ZFHX3
Column: NIHMS2045162-supplement-Supplementary_Table_2.xls-GO_MSC-MEMvsMSC-KSHVMEM_Short-Unnamed_11

Genes (76): ABL1, ACTG1, ANKRD1, ARHGAP45, ARHGEF10, ATP8A1, BIN1, C1QTNF1, CD226, CD74, CDHR2, CH25H, CTDP1, CXCL2, CXCL8, CYP46A1, CYP7B1, DAB2IP, DAPK2, DDIT3, EFNB2, FAM89B, FHOD1, FLNB, FN1, FZD5, GBP5, GPX1, HLA-DMA, HLA-DPA1, HLA-DRA, HMG20B, IFNA1, IFNE, IGF1, IL13RA2, IL18R1, IL1B, IL1R1, IL24, IL33, INPP5K, INPPL1, KRT9, LEP, LIPG, LY96, MED26, MTA2, MYEF2, MYO1C, NEFM, NHERF1, NR1H2, OAS1, OASL, PARVA, PLA2G4A, PLEK2, PPARGC1B, PTK2B, RELA, RFX2, RREB1, SERPINB4, SHANK1, SLC10A1, SPRED3, SYNPO2L, TEAD4, TGFB2, TLL2, TLR5, TNFSF11, TREM1, UNC13B
Column: NIHMS2045162-supplement-Supplementary_Table_2.xls-GO_MSC-MEMvsMSC-KSHVMEM_Short-Unnamed_12

Genes (91): ABCA12, ADAMTS12, ADGRA2, AGAP6, ATP8A1, BIN1, BRMS1, CCM2, CD226, CD74, CH25H, CHRNE, CIC, CIITA, CLEC4A, COLEC12, CORO1C, CTDP1, CXCL1, CXCL2, CXCL6, CXCL8, CYP46A1, CYP7B1, DAB2IP, DCSTAMP, DPP4, ESR1, FBXW4, FEZ1, FHOD1, FLCN, FLII, FLNC, FN1, FOXC2, FPR2, FZD5, GBP5, GJA1, H4C11, HAX1, HDAC9, HLA-DMA, HLA-DRB5, IFIT1, IFNA13, IFNE, IGF1, IL13RA2, IL18R1, IL1B, IL1R1, IL26, IL33, IL7, INHBA, INPP5K, INSIG1, KCNMA1, KCTD13, KRT17, KRT19, LEP, LGALS9, LIPG, MAP2K6, MED11, MICALL2, NOTCH1, NR1H3, NR4A1, OAS1, OASL, PCGF1, PLA2G4A, PLAC8, PRICKLE1, PTPN22, SERPINB4, SERPING1, SLC8B1, SRF, SRPX, TLL2, TLR5, TNFSF11, TREM1, VWF, WDR1, ZBTB1
Column: NIHMS2045162-supplement-Supplementary_Table_2.xls-GO_MSC-MEMvsMSC-KSHVMEM_Short-Unnamed_13

Genes (95): ABCA12, ABCC2, ABCC6, ABCC9, ABL1, ACSL5, ACVRL1, ADAMTS2, ADGRA2, ADISSP, AKR1B15, APOBEC3D, APOL1, ARAP1, ARHGEF10, ARPC1B, BCL2L11, BGLAP, BPI, BTLA, C1QTNF1, CCL7, CCN2, CD226, CD74, CFI, CIITA, CLEC4A, COLEC12, CTSS, CXCL2, CXCL6, CXCL8, CYFIP1, CYP7B1, DAB2IP, DLG5, DSP, EDN1, FLNB, FOXD1, FZD5, GBP5, GNAI2, GSDMA, H1-4, H2BC8, HAX1, HLA-DMA, HLA-DRB5, IFIT1, IFNA1, IFNE, IL13RA2, IL18R1, IL33, INSIG1, KCTD13, LEMD2, LEP, LIMK1, LY96, MAP2K6, MCM3AP, MCOLN2, NECTIN2, NEFM, NIBAN2, NOTCH1, OAS1, OASL, PDGFRB, PF4V1, PINK1, PKP2, PTP4A3, PTPN22, PTPRC, PTPRD, PTPRK, RAC3, RAET1G, SGSM3, SHANK3, SYNC, TLR1, TLR5, TMEM108, TNFAIP6, TNFSF11, TREM1, UPK1B, USF2, WDR1, XG
Column: NIHMS2045162-supplement-Supplementary_Table_2.xls-GO_MSC-MEMvsMSC-KSHVMEM_Short-Unnamed_14

Genes (94): ABCA13, ABL1, ADGRA2, AGTR1, ANAPC2, APOBEC3D, APOL1, ARHGEF10, ARHGEF18, ARRB1, ATP8A1, BST2, C1QTNF1, CACNA2D1, CACNB3, CCL20, CCL7, CCN2, CCR7, CD226, CD74, CH25H, CHI3L1, COL5A1, COLEC12, CSRP2, CTSS, CXCL2, CXCL6, CXCL8, DAG1, DDX60, DHRS2, DLG4, DLGAP5, EP300, ESR1, FPR2, FZD5, FZD7, GBP5, GPX1, GRID1, H1-2, HDAC9, HERC5, HLA-DPB1, HLA-DRB5, HMOX1, IFIT1, IL13RA2, IL1B, IL1R1, IL33, IL7, INPP5K, KRT19, LGR4, LIMK1, MAGI2, MAP2K3, MAPK12, MICALL2, MSMO1, MTHFR, NEB, NEFM, NLRC4, NOTCH1, OAS1, PDLIM5, PLEC, PRICKLE1, PRKCE, PTPN22, PTPRC, PTPRD, RASGRP1, RGS2, SELENON, SEMA6A, SPP1, SPRED3, SRF, STUB1, TBC1D25, TLR5, TNXB, TREM1, WASHC1, WDR1, WFDC3, ZBTB1, ZBTB7B
Column: NIHMS2045162-supplement-Supplementary_Table_2.xls-GO_MSC-MEMvsMSC-KSHVMEM_Short-Unnamed_15

Genes (89): ABCA1, ABCA13, ABL1, ACE, AKT1, APOBEC3D, ARHGEF18, ATP8B4, BMP1, BST2, CD74, CIITA, COLEC12, CTSL, CYFIP1, CYP46A1, DAPK2, DAPK3, DMAP1, DPF3, DSP, ESR1, FAP, FOXD1, FPR2, FZD5, GCH1, GFAP, H2BC3, HLA-DPA1, HLA-DPB1, HLA-DRB5, HMG20B, HOMER2, IDI1, IFI27, IFIT2, IFITM1, IFNA1, IFNA13, IL18R1, IL1B, IL24, IL33, IL7, INPP5K, ITGB8, KCNK6, KMT2A, KRT19, LGALS9, MAGI2, MAP2K6, MCOLN2, MSMO1, MYH11, MYORG, NAIP, NOTCH1, NPR3, NUMA1, OAS1, PDGFRB, PKP2, PTK2B, PTPN22, PTPN6, PTPRC, RAET1G, RHOG, RNF220, RPL39, SLC12A9, SLC27A4, SRF, SYNPO2L, TFRC, TLR1, TLR3, TLR5, TLR6, TNIP3, TNXB, UCN, UQCC2, WDR1, WWC1, XG, ZNF827
Column: NIHMS2045162-supplement-Supplementary_Table_2.xls-GO_MSC-MEMvsMSC-KSHVMEM_Short-Unnamed_16

Genes (90): ABCA1, ACE, ADRA1B, APLN, APOBEC3D, ARAP1, ARHGDIB, BPI, BST2, CASP1, CCN2, CCR7, CD226, CD74, CH25H, CITED2, COLEC12, CTSL, CTSS, CXCL5, CXCL6, CXCL8, CYFIP1, DPP4, DSP, EMILIN1, FHOD1, FLNC, FN1, FOXC2, FPR2, FRMD8, GDF15, H4C4, HLA-DPA1, HLA-DPB1, HLA-F, HMGB1, HSD17B3, IDI1, IFITM1, IFNA1, IFNE, IL13RA2, IL18R1, IL1B, IL1R1, KRT13, KRT8, LEMD2, LGALS9, LIMK1, MED27, NAIP, NID1, NMI, NOTCH1, NRXN3, OBSL1, PDLIM5, PDXP, PECAM1, PIEZO1, PLA2G4A, PLAC8, PLEC, PLEKHG3, PPP2R5B, PTPRC, RAET1G, RANGRF, RESF1, SELENON, SLC10A1, SMARCC2, SNX6, SOCS3, SPP1, TBC1D13, TF, TLR1, TLR3, TLR5, TLR6, TPX2, TRIM34, TSPAN6, WDR1, ZBTB1, ZBTB7A
Column: NIHMS2045162-supplement-Supplementary_Table_2.xls-GO_MSC-MEMvsMSC-KSHVMEM_Short-Unnamed_17

Genes (88): ABCA1, ABCA12, ABCA7, ABL1, ACTG1, AKT1, ANKRD1, ARHGEF18, ARL2, ARL8B, ARRB2, BST2, BTLA, CALM3, CASP1, CCL20, CCL7, CD226, CD74, CFI, CHAF1B, COL12A1, COLEC12, CSF1R, CSRP1, CTSL, CTSS, CUBN, CXCL1, CXCL6, DDX60, DPP4, EDN1, EFS, ESR1, FOXL1, FPR2, FZD5, GPX1, GSDMA, GSDMC, HAX1, HERC5, HLA-DPA1, HLA-DRB5, HMGB1, HMOX1, IFIT1, IFIT3, IFITM1, IGF1, IL1B, IL23A, INSIG1, ITGA3, KRT18, KRT80, LIMK1, LTF, LY96, MDK, MEN1, NFIL3, PDXP, PLA2G4A, PLEC, PLSCR1, PRICKLE1, PRNP, PTK7, PTPRC, RAET1G, RANGRF, RASGRP1, RESF1, SEPTIN5, SOCS3, SPHK1, STUB1, TAF1L, TBC1D24, TF, TGFB2, TLR3, TNNC1, TRIM28, UQCC2, WASHC1
Column: NIHMS2045162-supplement-Supplementary_Table_2.xls-GO_MSC-MEMvsMSC-KSHVMEM_Short-Unnamed_18

Genes (91): ABCA7, ABCB8, ABL1, ACSL5, AHDC1, AKT1, ANKRD1, APOBEC3D, APOL1, ARRB2, BAIAP2, C1QTNF1, CASP1, CASP4, CCL20, CCN2, COL18A1, COLEC12, CSRP2, CUBN, CXCL1, CXCL6, CXCL8, CYP1B1, DAPK2, DIAPH1, DNMT1, DPP4, ENPEP, ESR1, FAM20A, FLCN, FOXL2, FPR2, GFAP, GRIN1, HIF1A, HLA-DMA, HLA-DPA1, HLA-F, HSPD1, IFIT1, IFITM1, IL18R1, IL1B, IL1R1, IL23A, IL33, IRAK3, ITGB1BP2, KCNN4, KITLG, KRT18, KRT7, LEPR, LGALS9, LY96, MX1, NAIP, NDE1, OXTR, PCSK9, PF4V1, PIK3CD, PLEC, PLSCR1, PRKACA, PTGDR, PTPN22, PTPRC, PXN, RAET1G, RASGRP1, RESF1, RHOG, SAMD14, SEPTIN5, SERPINB9, SOCS3, SRF, TBC1D1, THY1, TLR5, TMEM108, TNNC1, TPX2, TSPYL4, UBE2O, WDR1, YEATS2, ZBTB1
Column: NIHMS2045162-supplement-Supplementary_Table_2.xls-GO_MSC-MEMvsMSC-KSHVMEM_Short-Unnamed_19

Paper: PMC12068558 (part 4 of 19)
